Source: Rummagene, which extracts columns of genes from supplementary tables. Genes are given as human symbols even where the study used another organism, and not in the table's order.

Genes (2116): CARD10, DHRS1, SNRNP35, GSDMC, TOM1, MORF4L2, HARBI1, GRWD1, TINF2, PP2D1, RNF223, SPATA31H1, CLDN24, SPTY2D1, PNPLA1, JHY, CSNK1D, SESN2, WASL, PIGV, OR10J5, MARK3, HYCC1, CLP1, CPLANE2, SMAP1, CCDC120, HERC3, LCE1A, AKNAD1, COL17A1, TRIP10, GSDMA, MAP3K11, RELA, POLR2A, AFF4, AVPI1, PDCD11, HMOX2, TRIM39, TMEM154, PSKH1, DEF8, ATP6V0E1, PDCD6IP, DHX58, PLA2G2F, DEFB4A, CLIC3, MRPS10, FAHD1, DNAJC5, DSTN, ZNF408, SPIN4, MCTP2, FAT2, TAOK3, CWH43, OR2T33, HBEGF, LCE2A, FFAR2, MMADHC, SPINK9, ZNF185, EI24, C11orf91, PPP6R1, SHARPIN, GATAD2A, SLC10A6, PAQR5, TFG, DCTN3, ATG16L1, RAPGEF3, SERPINB7, POLR3B, TNFRSF21, EHBP1L1, BACH1, IMPA2, ATXN7L3, SLC31A1, IQGAP1, GATB, NDEL1, AASDHPPT, PSMG1, DYNC1I2, KRABD5, SLC25A22, TOLLIP, RAB11FIP5, RALBP1, IRF9, CD24, LCE6A, WSB1, CAV1, UBE2E2, LCE1C, RABGEF1, IDH3A, EIF4E, ATP6V0A1, NADK, BORCS6, PKP1, GJB3, RAB18, CLVS1, SAR1B, ASB7, ZNF707, H3C4, ZFP36L2, BTBD7, PCNX3, EPHA2, ZNF207, TMCC3, ANGPTL4, MXD1, SBDS, UBE2R2, PLEK2, YTHDF2, RCAN3, CCL27, ALDH3B2, ZNF878, FBXO3, HPS6, RNASE7, VPS13D, WNT4, DUSP11, SNX24, HS3ST3A1, TMEM45A, ANKS1A, ATP6V1F, PITPNA, BDKRB1, TPMT, COG4, PTBP1, FCHSD1, GCNA, DUSP14, MORC3, KRT77, UBR4, ALDH4A1, ST14, CDK7, SBSN, PRDM1, BLOC1S3, LY6G6C, CYP39A1, NAGS, NPEPPS, MARK4, KRT71, SLC25A30, IFI27, MNMIP1, LDB1, DACH2, SNX33, PTGFRN, AJAP1, C9orf85, MAP1LC3B2, TRIM6, OSBPL3, NOP14, GLTPD2, WNT10A, RUFY1, TBC1D23, RNF39, THEM5, CDKN1A, TUBB3, SH3TC1, SPANXN5, MYO1C, NXN, MT4, H2BC5, ZNF846, SLC44A5, PUM1, C6orf132, CASZ1, RASA1, PLCB3, RAB8A, CALM1, RIC1, CASP1, FAM178B, CNKSR1, PSORS1C2, METRNL, CLIP1, KRT72, HOXC13, HAL, OSBPL2, FKBPL, PGRMC2, S100A12, SNX3, KRT80, HSPH1, TSC22D2, BCL10, MCL1, TNKS2, FLG, VPS29, DUSP7, AVEN, PCDH7, PSORS1C1, SHFL, HARS1, HERC4, SRP68, ATP6V1G1, CMTR2, KRT73, KRT82, ATP10D, SIK3, NRBP2, CSNK1A1, IL22RA1, KATNB1, WDR44, LIMK2, PEX14, TRERF1, ANKRD9, C1orf116, RPAP2, THBD, MAFB, S100A7A, DHDDS, KDM5B, WDR36, ABTB3, SEC24C, GANC, COA7, BNC1, PPP1CA, C12orf43, TUBA4B, BMP2, KLF10, ZBED2, RSPH3, IPPK, PSMD5, YWHAQ, MYCBP2, SIAE, GFUS, AGFG1, PPP6R3, IFI44, CELF1, RLIG1, ASAH2B, MYO16, SP6, PARP9, GPSM2, CANT1, USP17L2, IL4R, MYLK4, SIK1, S100A3, SWAP70, NSA2, ERCC6, PDP1, OTUB1, GNA15, ZNF426, PHLDA2, KRTAP21-1, GET3, AMOTL1, RAB38, EFNA3, RNF11, ZNF860, SACK1H, CNEP1R1, NFE2, DCPH1, ANKLE2, RAB24, ELL, STK25, KPLCE, LCE3A, AMOTL2, TAS2R60, AKIP1, HERPUD2, ABLIM1, PRR9, NFASC, TLE3, SCAPER, NDE1, PPP1R14B, PPP4C, SLC6A5, CHD2, PTPN1, ATOX1, EPS8L2, TRAF3IP2, FBXO6, AMD1, FER, PRRG4, CNOT2, SERPINB1, SMPDL3A, KRT5, MYL12A, ALG9, RAB22A, CCNDBP1, MAPK8IP3, SLC25A39, VTI1A, IGSF8, HADHA, SMTN, S100A7, TRIM71, IL13RA1, INTS11, ZBTB7A, PARP6, CD44, PALS1, CAST, SH3D19, PIK3CD, LETM1, CNPPD1, IL24, SLC22A14, PATJ, RNF126, FAM204A, SLC28A3, IFNE, ITGA3, MOB2, NEK7, IL36R, MEFV, LDLR, NOCT, ARRDC1, ADAM10, MAPK3, CALCOCO2, UBA6, ACAA1, GNAI3, PFKFB2, HES5, IL38, SERINC3, MPZL3, CD47, ATOSB, KIF1B, TMEM86A, RIMS3, FBXW10B, CNDP2, CDC42, NEU2, TBC1D14, EIF3I, CTSC, MTG2, NEDD8-MDP1, BMP2K, TRIM58, SRP19, OR2W3, RGL2, FRYL, IL1B, RIOK2, PPIF, ALPP, HIGD1A, OASL, SERTAD1, RCOR1, ANKRD29, DYNLL1, SLC35D1, SPOPL, IPMK, DEFB103B, PTPA, TUBA1C, KCTD10, ARPC4, LDHAL6B, TMEM239, GPR157, RAP2C, BICD2, TUBG1, SSH3, UNC93A, ARHGEF37, MAP2K4, ZNF212, OGFOD1, EHD4, GUF1, MAPK1IP1L, BCL11B, ERC1, CASP8, PPARD, SIRT3, CDC37, CRYL1, EIF3J, LACTB, DEFB4B, PPP1R9B, ESYT3, SMPD3, MTMR11, CYP4F22, PHF23, SIRT7, KLC3, SLC71A2, STIM1, SNAP29, CYP26B1, RXRA, DDX19A, GRSF1, CHST2, DCTN4, RND3, NT5C3A, STX6, FSCN1, NIBAN2, PI4K2B, NIPAL4, TUBA4A, PLD2, INF2, TJP2, LYNX1, C2CD2L, CCAR1, ARC, USO1, TM9SF3, CHMP1A, C4orf33, ATP6V1D, TWF1, OR10H1, TTLL11, MAPK14, SLCO4A1, CES2, RDH11, FAM151B, SLC22A1, BDKRB2, ARHGAP40, RNF141, PLK2, LYST, TMEM63B, GPR153, CDC42SE1, AMPD3, GPR15LG, UBE2K, PTP4A1, ZDHHC21, NCS1, ITM2B, LCE3B, MMP17, ZHX1, STX12, SRPK2, CLCA2, ENAH, CMIP, NET1, KRT10, ATL3, FAM114A2, DENND2C, BAIAP2, LARP1, PAQR7, TARDBP, SDR16C5, CXCR1, CKMT1B, H3-5, LCE3D, S100A9, MBOAT2, PXN, REEP3, AIG1, TUBGCP2, PLA2G4D, ERRFI1, IL17RE, SLC38A2, LYPD3, PTDSS2, ESRP1, LTB4R2, GPBP1L1, AKT2, SLC37A2, THRAP3, NRBF2, C10orf67, ALAS1, HIF1A, ITPR2, COG3, TMEM184A, TRIM34, ELOVL7, GRPEL1, RPS6KB1, PIEZO1, CDC42BPB, EPSTI1, KRT6B, IFNA1, RAP2B, RNF40, AFAP1L1, NECTIN1, TUBB4B, CAPG, RALA, VCP, FEM1C, ZNF341, BPIFC, GFOD2, OAS1, S100A16, AFAP1L2, TNFRSF1A, TRIP4, TTC39B, GNAT2, PDLIM5, UBE2F, TMEM87A, FKBP15, ECHDC1, OGDH, ADGRF4, NSFL1C, EHD1, JMJD7, LCE3E, UTP3, DDX60, MINDY2, DICER1, STN1, ACTR10, DSC3, SH3RF2, EPS8L1, FANK1, GIPC1, IFI6, DHX38, EIF3A, LIPK, PLEKHG5, STARD10, ZDHHC5, SHC3, USP8, RANBP10, MACF1, MOCS3, VTI1B, IGHMBP2, MINK1, WDR47, SLC39A6, IL20RB, SLC75A1, CYP27C1, FRMD8, ACOT7, KRT35, NLRP10, P2RY2, CDC37L1, NWD2, RHOG, ZNF770, GOLGA1, PDZK1IP1, FBXW7, TSG101, RAB1B, TMPRSS13, ANAPC4, VPS26A, RUNDC3A, TMOD3, MAP3K9, CCNK, UNC45A, DUOXA1, DDX28, DENND1B, ORMDL2, DDX60L, SLC9A1, SKIC2, MPIG6B, ARPC2, DUSP6, PPP1R13L, MX1, KRTAP20-2, CEACAM19, TPD52L2, SEC63, MPL, NIPA2, MYD88, ATP2B4, ADAM8, NPLOC4, LPAR5, MAP4, STAT6, GNG5, PRNP, TCHHL1, PALMD, DCAF5, SULT2B1, SBNO2, STARD5, ACRV1, TMEM102, ANXA3, IL36B, CRABP2, SLC6A11, CIDEA, WAPL, NRBP1, SLC25A43, TRIM29, NCKAP5, ALG14, CCM2, S100P, FBXL18, ZNF562, HERC6, ELP4, ATF6B, DCAF10, PDLIM1, REEP5, MMS19, NOLC1, PIP4K2C, SNIP1, SFTPA2, IFIH1, KRT74, PERP, KLK5, KRT12, C6orf141, DST, KRT75, OCIAD1, WNK1, ZFYVE21, CHMP5, TPPP3, CPEB2, EIF2B1, LURAP1L, RAB10, LUZP1, AHNAK, GAPVD1, LTB4R, CENPT, IL18, ZMAT2, KRTAP5-5, MUL1, SERPINB8, AP4E1, NAA30, GRK4, RRP36, OXSR1, SLC10A3, MICALL1, BTBD10, TSLIG3A, DVL1, TOR2A, FOXN2, MYO5A, ZMYM1, KHNYN, ZNF385A, NOL6, TRIM22, NAPA, ZDHHC12, KCTD4, EDARADD, SHOC2, WNT3, ZNF282, ACTR2, DSP, STX4, PHLDB3, PLRG1, PPP2R5B, RPTOR, NUTM2G, MYO3B, PLCD4, ARHGDIA, TRPC4AP, RPS6KB2, SPRR2E, HYAL4, UBE3B, DNAJB12, RPS6KA1, DCUN1D3, RANBP6, DNAJC11, DDX3X, RHOD, MTO1, B3GNT8, PTPN12, UBE2E1, PPDPF, RNH1, TMEM33, XAF1, CD59, NLRP1, CYRIB, PPP2R1B, POLR3A, DNAJC7, VDR, CARS1, SH3BP2, KCTD21, EIF4A3, KDM7A, ZBTB7B, SSR1, VAC14, S100A10, FRMD4B, SLC35E1, ZNF778, JUP, VIPR1, EPGN, SLC5A10, SERBP1, GCNT4, PSME3, RAB35, TSPAN31, IRF7, CDCP1, LHCGR, LCE1F, FHIP1A, WASHC4, FBXO8, ZNF250, MED6, APLF, RGS12, CDC25B, SLPI, HYCC2, PYCARD, METAP2, DUSP22, PERM1, MON1A, XKRX, IRGM, CCDC85C, IL36G, PGF, PLEKHF2, CLPX, KLK9, KDM1B, ARFGAP2, LAD1, HOMER3, FBXO42, DAAM1, RIGI, FGF11, NAPRT, PHLDA3, DUSP18, MYO1D, SLC6A2, ZC3H12C, STX5, ELOVL4, KIF13B, PA2G4, CKMT1A, PUDP, CHMP2B, SNX16, SPRR4, PPIAL4E, ITGB4, HEATR3, ABTB1, ZMYM6, KRT14, NGF, RPTN, LRSAM1, KCTD15, OTUB2, CARD6, SERPINB2, KRT25, CDH3, CERS4, MAP7, ARF3, EIF5AL1, LMNA, TGM5, ANXA2, REXO2, OR10T2, CTNS, GYS1, CFL1, PLCD1, EIF1AD, KANK1, PTGS1, GFOD1, BOK, USP38, FABP5, LCE4A, CNFN, RAET1E, LCE2C, CITED2, GJB6, FBXL3, KLK10, TXNDC17, PWP1, RPF1, AKIRIN1, OSR2, CRYBG2, AMDHD2, UBE2V1, LGALS9B, SLC5A1, DDX1, EIF4G2, ACER1, VSIG1, MCU, RAB1A, GSPT1, MAPK7, PIP5KL1, TAB2, SFN, PFDN1, PRKAG1, USP53, CFAP58, RAB14, RELT, POLR1G, SIGMAR1, MCUB, TMEM222, CES4A, FHOD1, TADA2B, DGCR2, ARG1, IL20, BBOX1, TMCC1, ATG9A, ARMC1, SLC27A4, CNOT6, IQCF1, PML, VAMP8, APCDD1, CALML3, ABCF1, TSPAN5, PRSS8, OPTN, HSPA2, PRAG1, GRHPR, SLC66A2, SFTPA1, C1orf21, KIAA0319L, MAEA, HIP1R, LIPG, KRT86, DEFB1, PYM1, KPRP, DFFA, USP24, MX2, RRAGC, C1orf74, CDHR1, AGTRAP, RAB9A, VPS52, PSME2, CNGA1, KRT76, CARNMT1, CLN5, CAB39, TYMP, GLO1, LCE2B, PTK6, DHX32, TRAPPC14, NMI, PMPCA, BNIP2, PGAM4, GNG12, EVPL, DAB2IP, GTF3C1, MAP2K1, HRAS, GTF2H1, POU3F1, RSAD2, UQCC4, TSPYL1, TIGAR, MAP7D1, KLF13, CASP4, ERV3-1, RHBDF1, ACP7, MALT1, CYP8B1, ANKHD1-EIF4EBP3, CDV3, KCTD11, SHPK, KRT1, TBC1D2, GM2A, PICALM, ZNRF2, SH2D3A, RTN4, RAB3GAP1, KRTDAP, SACK1B, TMEM54, C1GALT1, SFTPC, LPAR3, OTUD1, HECA, NAV3, NBPF10, BATF2, RHBDF2, ULBP2, DHX15, GRPEL2, UBE2G1, DAGLB, PPT2, UBQLN2, EAF1, SAR1A, DEPDC7, DSC1, VSIG8, PHRF1, PPP2R1A, APTX, PSMB2, GLMN, HCAR2, LMTK3, HMGCR, P4HB, INAVA, VAMP3, SIN3B, AFG1L, SGMS1, AFDN, SDC4, IL12RB2, EIF4H, SH3GL1, DHX29, ABCB8, RNF10, CHTF8, TRIM5, HM13, CSRP2, ANXA1, LAMP2, ENDOD1, ARFIP1, RAB5A, CDK9, FAM177A1, S100A8, RNF149, IFRD2, EIF3M, DRAP1, SLC35A4, STARD4, PPP6C, ITPRIP, CKAP4, STX3, KLK12, ARPC3, PGM2, MNT, EXOC3, FURIN, SCAMP2, ANO10, CDA, CRCT1, DEFB103A, ALOXE3, PREP, ZC3H3, LRRC42, CDSN, PLAA, DOP1A, ZNF598, MED7, TBC1D22B, SHB, PRELID1, PRSS53, SPINK6, ABCG4, BCL9L, UBE2D3, WDFY2, XDH, PPP1R14C, TRIM62, JUNB, AIF1L, FOLR3, STX17, NOC2L, LRRFIP1, HOMER2, NCLN, PITHD1, CPA4, SH3TC2, PSG6, ZDHHC6, VCF1, PSMC3, IGFBP6, DCAF15, ITPKC, EXTL3, TGFA, ARLN, UEVLD, TRPV3, POLR1E, MEAK7, SEC24B, EREG, GDF2, TAF13, TENT4B, PPP2R2D, EIF2S3, ZFYVE1, GJA1, ZNF561, UBE2NL, SPTLC3, SPRR2A, TMEM185A, TTC1, SEC16A, WIPI2, ATP6V0C, MTHFR, NDUFAF1, EIF3C, PAGE3, STX7, ARRDC4, UPP1, PRDM4, UTP11, KIAA0513, PCDHGC5, FBXO46, CD151, NUDT22, NUAK2, TDRD7, TMBIM6, RBM41, BRMS1, PSEN1, BUB3, RNF6, MTM1, IVL, ELAC2, BSG, SGSH, STEAP4, PLCXD1, DEGS1, ADRB2, ELAVL2, ASCC2, ATP5IF1, RHOB, UBE2B, SPRR1B, EXOC2, MED11, TMEM51, TCAF2, YKT6, KRTAP5-4, CCDC186, STK11IP, CYP27B1, PDK2, KLK11, CSTB, PI3, PLS3, FMNL2, TPT1, MBP, TIPARP, YARS1, BRD10, SOX15, EDC3, STK11, SNAPC3, TJP1, SPRR2D, HEPHL1, SNN, TIPE3, TAF9, TPRG1L, ZRANB1, SLC38A1, SLK, FAM8A1, CST6, IST1, GPRIN1, DUOX1, YPEL5, CPEB4, SACK1A, DSC2, DAXX, UBLCP1, UBC, EXOC1, POTEE, BGLAP, TOR1AIP2, CYSRT1, GPN2, ATG9B, OR10A6, ELOA, LRP10, DOCK6, LYPLA2, DCTN1, ACER3, TRAPPC1, SAMD9, USP2, IFITM1, ALG1, TOM1L2, MCTP1, NFAT5, MYOF, CAV2, VSNL1, CLEC16A, UBE4A, CWC15, PANX1, ARHGEF12, TREX2, TNFAIP8, PLCD3, SEMA4B, CORO1B, PKMYT1, SMU1, FAM25A, PHLDA1, TEX2, KLF6, PCGF3, PIRT, NCBP1, PDLIM2, LYSMD4, ATAD3B, LDHA, GPATCH3, AFG2B, MAPKBP1, MBD1, YOD1, ATG4A, LYAR, RAP1GDS1, ABHD6, ADPRS, MED18, APEX2, NDOR1, DOK4, CES5A, LSS, DSG3, FAM89A, CATSPERB, PKNOX1, DNAJB2, RAB7A, LIPM, OCIAD2, PUS10, EVI5L, LGALS7, TRPM4, TRAPPC3, NRDC, AHNAK2, SNX11, TRIML2, ARHGEF4, MYO18A, ERMARD, SLC22A13, SOX7, ASPRV1, AGAP3, IGSF22, VPS53, SP110, TRADD, LIG4, KCNK7, GNAI1, AP1G1, GRHL1, PFN1, TRIB1, MTSS1, EIF2S1, CEP104, ID1, DMKN, SH3BGRL3, SULT1C3, CARD14, DOCK9, BTRC, MACROH2A1, EPN3, ARF6, ZNF416, CPTP, DDX39B, CST3, TRIML1, C6orf62, EPHB3, S100A11, TBC1D3H, FARS2, TMEM50A, PSG9, SV2C, TH, ENO1, TAP2, MAP4K4, CYFIP1, MICU2, EZR, SOCS6, GNRHR, INTS12, SLC7A1, PSMD1, LAMB3, SLC39A9, BTF3, CDS1, SLC7A5, ANKRD13D, UBE2L3, STX11, TMEM250, AQR, WDR1, TMBIM1, TAOK1, CMKLR2, RDH13, IFNGR2, PGAM1, SLC25A46, DSG1, ZNF200, SH2D2A, ALOX12B, TAX1BP3, LRRC59, TOX4, SLC2A9, ABHD16B, PATL1, DDX6, EXOSC10, PLEKHM1, KPNA6, ZFAND2B, TFIP11, ELOVL1, MVP, CASP14, ODF2L, PGLYRP4, TARS3, LEO1, TRIM21, RAMAC, SNX12, TAGLN2, SERPINB4, AP3D1, MFSD2B, PLA2G4F, RABGGTA, KLK6, FLVCR2, SPRR2G, OAS2, ZCCHC9, FEM1B, ZMPSTE24, SPAG1, SDR9C7, SDC1, TRIM14, CEBPB, FRG2B, ZDHHC14, ARHGEF18, NUMB, TFAP2A, PLEKHM2, ZC3HAV1, KCNK6, ARFRP1, ATG12, PSG7, MREG, OLAH, WFDC12, NDST1, PDZD11, PCSK6, NIT1, STRN, ELL2, TUBB2A, MAF, LCE3C, BNIPL, ERP44, LAMP1, GOLGA7B, PSMD6, CELSR2, SLC22A15, POLR2L, PGGT1B, CLDN23, TRNAU1AP, SACK1C, RPE65, ISG20, DLST, PLA2G4E, FHDC1, FBLIM1, LAMTOR3, WDR91, SLMAP, FLRT3, MYO1E, IL33R, RBCK1, TICAM1, CARHSP1, CYB5R1, F2RL1, MTF1, KAT5, KLK8, LCMT1, MICAL2, MED8, OVCA2, ZFAND6, PSMA5, ATG2A, CLTA, VPS33A, LGALS9C, PLK3, MST1R, ADIPOR1, RARS1, ABRAXAS2, LCE1D, ARHGAP17, MYO1H, HCCS, RAB2A, UBE2Q2, INTS5, HGS, ARL8B, EIF6, HRH3, SLC25A28, MPZL2, ZBTB17, NXF1, BNIP3, PINK1, PYGL, PLIN3, SH2D5, UGCG, LGALSL, PEX13, RNF185, UBR2, SLC31A2, DGKA, AP2A1, BZW1, NLRC5, ZNF117, IFFO2, ATP13A2, TOP3B, FLNB, ALG2, PHAX, GTPBP2, SLC39A2, MLKL, APEH, OR4D6, PPP2R3A, DYNC1LI2, SPRYD3, ACTB, VPS33B, SMNDC1, DHRS7, HES2, KCTD14, IL37, SRSF5, PRXL2A, MIB2, RNF167, CLK3, IGFL1, LETM2, PAFAH1B1, UAP1, TMSB10, KLC1, HECTD3, COPS2, CCDC9, KRT3, KRT84, ARL4D, ALDH1A3, FBXL6, FRMPD1, COMMD8, FBXL19, TFDP3, ILRUN, BCL2L1, SLC22A3, PTPN23, S100A14, STXBP5, LCE5A, KRT6A, PURB, FLG2, CTTNBP2NL, PPP1R11, PTBP3, STK24, ITPR3, AREG, JARID2, NOSIP, LGALS7B, PITPNB, CSNK2B, SRA1, KRT16, OR5K4, PIM1, SPPL3, PRKD2, PPP1R21, SOS2, KIF13A, LCE2D, AKT1S1, LYPD5, AP1B1, RIN1, SERPINA12, GJB2, TLE4, MFSD2A, ZFP42, CAPZA2, IPO7, GDPD2, BLOC1S2, UTF1, CNOT12, ERO1A, SCAMP4, ZFP91, RNASEK, CDK5R1, KTN1, RAB25, GJB5, IFNGR1, RNF111, GLRX3, PCDHGA10, RBM45, GOLGA4, N4BP1, USP15, VEZT, IMP3, TBL3, NDRG1, POLD4, NKPD1, HK2, TGM1, ATP6V0D1, PPP2CA, KDSR, NDUFA12, APOBEC3A, SRRD, MRPS18C, PPIAL4G, PPCS, KCNK10, VPS37B, TOP1, ETS2, TSPAN10, TAF12, PPBP, TUBB6, HAPSTR1, EML2, ZFYVE26, IL36RN, ABCA12, ITGA6, GAB1, NCOA3, FAF2, AMMECR1, ZNF710, RAET1G, C18orf21, KLHL17, MSMO1, KIF1C, SLC32A1, GEMIN8, RGS20, MESD, PARP12, HTT, MAP2K3, TMEM167A, GUK1, PHF11, F3, LDLRAP1, ADAMTSL4, AP3B1, UBQLN1, TMEM131L, H2AC6, GPR39, STON2, SREK1IP1, PLPPR2, SOWAHC, TMED6, TMEM79, MTAP, PUM3, PPP2R2C, TMEM217, FCHO2, KDM2A, ZBTB43, ZCCHC17, SP100, RAD50, SPTLC1, NDUFC1, VSIG10L, TBC1D3C, CTR9, LIMA1, CER1, PKP3, TMEM40, SENP8, SQOR, EIF5A, SCEL, PHAF1, PEX3, SLC66A1, DBNL, RAB5B, SEMA5B, BECN1, RPS6KA4, PSMD9, EXOC6B, VPS18, MAPK13, ETF1, FAM241A, TNS4, XPO6, FAM174A, UBE3C, NOD2, PNRC1, REG3A, RER1, HIKESHI, ZCCHC7, GPRC5A, RIC8A, VTA1, BCKDK, HSPA4, WWC1, S100A2, PI4K2A, ARFIP2, STUB1, ENKUR, FAM110C, LMBR1L, PPFIA3, CA2, AGPAT4, HSPA8, RB1, RNF222, GOSR2, SLC6A14, IGFL2, GALNT6, FBRS, CAPNS2, NRIP1, SGMS2, LZIC, CRYBA2, PMM2, LIPN, ADAP2, HRNR, LY6D, ADK, NLRX1, PNP, CLTB, SERPINB6, WDR55, MACO1, KCTD5, PLEC, YWHAZ, SLC35A2, KRT37, KDM5C, CDH16, FAM89B, H3-3B, NCDN, GMFB, SLURP1, SPATA31G1, BAIAP2L2, DDX41, DNAJC8, R3HDM4, ZNF335, ETHE1, TTC39A, TEAD3, MYO1B, EED, KLHL18, KRT79, HOMER1, ARPC5L, SLC16A1, SLC8B1, GMEB1, SMG1, USP32, SLC6A20, SATL1, NAPG, RAD23B, PNLIPRP3, SLC38A9, UCHL3, ACOT11, TP53AIP1, ACTR1A, MPHOSPH6, SPAG9, EFR3B, PPP4R1, NRAS, BAK1, SACK1G, DGAT2, ZNF319, CREB1, QSOX1, ARL14, NCCRP1, TMEM126A, CD82, IER5, POLR3G, VANGL1, ADAM21, ANXA8L1, SLAIN2, PCBP1, RIOK3, EEA1, PLCH2, SPANXN2, SERPINB5, WARS1, RBBP6, MDFI, KLK7, CAP1, SLC25A24, NEMF, SDCBP2, TNFAIP1, HTR7, CERS3, OAS3, FOSL1, C6orf47, SP140L, HARS2, PACSIN3, TENT5B, ARMH3, ABCB11, TMEM165, LINS1, CITED4, TRIM25, EIF4G3, SLC19A2, RAB3D, VPS28, TM4SF19, FBXO45, PITPNM1, ACTG1, PLEKHN1, USP48, THSD1, ZNF143, OVOL1, CHAC1, NAV2, ACAP3, MFN2, SERINC2, TGFB1, SPTAN1, PEF1, SERPINB3, TPBG, CEP164, UNC13D, LGALS3BP, PIGG, PLP2, RAB11A, PLSCR3, ATMIN, NMT1, KRT6C, ZMAT5, CTNNBIP1, IFIT1, SCNN1D, SUB1, BST2, KRT17, DPP3, PPP2R5E, RCE1, USP43, YIPF1, WWP2, PRRG1, BCL2L2-PABPN1, ARHGAP32, LTN1, PUSL1, CLDN17, PARG, GPR87, CAPN1, KRT28, UBE2A, YWHAB, ZFYVE9, FAM110A, CSNK1A1L, DR1, MED14, BORCS7, NIPAL1, SLC22A23, AKTIP, KRT2, DLX3, PLA2G4B, EXOSC3, FJX1, AQP3, RREB1, OPA3, AJUBA, TELO2, NDFIP2, NSDHL, EFNB1, PSMD12, GTF2B, MAPK6, KLK13, RNF144B, CAPN15, TMC7, RDH12, VDAC1, CARD18, SQLE, ANKRD31, PSMB7, ANXA4, CDKN2B, LRP11, ISG15, SPRR1A, ECD, SRP72, RAC1, MIOS, TTC4, CCT8, ESRP2, TRIP12, XG, PLA2G3, MYO1G, IPO13, ARAP2, CAPZA1, CCNYL1, PRDX5, SGPP1, TUT7, SLC35E4, KIFC3, ANKRD13C, BLZF1, MOSPD1, GPR78, FERMT1, KRT26, CASP7, CAMK2D, GRN, FGFBP1, ABHD13, USP47, KRABD3, CD2AP, NOL9, MFAP1, GSK3A, TMEM9B, MAPKAPK3, DUS2, LRRC47, EIF2B2, GOLGA2, LCE1B, EPN1, WBP2, RUFY2, CIDEB, BAG3, MARK2, CTSV, LCE1E, TFAP2C, MAST4, ALS2CL, KIF5B, GNL2, SHC1, DENND4C, CWC27, WHR1, NELL2, AMBRA1, MYBPHL, SNRK, DIAPH1, EPPK1, SUCLA2, PROM2, DCTN2, PSG1, GBA2, SLC61A1, CSNK1G1, SPRR2B, MOB3A, GRK2, HYAL1, SLC60A2, ACSL1, IFNA13, VPS36, WFDC5, AP3S1, KRT27, PLEKHG3, BCL2L2, PGBD3, UBA1, TTPAL, ATP6V1H, STAM, DNAJB6, MRFAP1, GNB5, ASCC3, UBAP1
Column: pgen.1008250.s011.xlsx-DESeq2_Basal_Genes-Unnamed_0

Paper: PMC6657958 (part 4 of 4)
